Paper: PMC6357697
Gene lists read by software from the paper's tables and supplementary files (Rummagene). Names were converted to human gene symbols, whatever the organism studied; row order is not kept.

Column: main.nxml--Gene_name
Caption: were the same as those identified at 6 hours after ingesting a high-fat meal (**Table 9**)  Lipid Metabolism Proteins Present at Relatively Different Levels in Duodenal Biopsy Specimens in Response to Glucose or Water Consumption After an Overnight Fast After the Consumption of a High-Fat Liquid MealABCD1HDHD5PITPNAADH1BADH5PLD3
Genes (6): ABCD1, ADH1B, ADH5, HDHD5, PITPNA, PLD3
